Paper: PMC12727872
Gene lists read by software from the paper's tables and supplementary files (Rummagene). Names were converted to human gene symbols, whatever the organism studied; row order is not kept.

Column: 41598_2025_Article_28118.nxml-Table_3-Latent_variable; 41598_2025_Article_28118.nxml-Table_7-Independent_Variable_X
Genes (5): CRP, ELK3, ERVW-1, GPI, SCARA3
